Gene lists read by software from the paper's tables and supplementary files (Rummagene). Names were converted to human gene symbols, whatever the organism studied; row order is not kept.

Genes (607): XRCC5, MAST3, NLK, OLFM1, JAK2, CCDC186, ITPR1, PDE7B, PLXNA2, PGAM2, H1-3, MYO1E, PAK1, PRKCB, LPP, FDXR, ABCG2, STAT2, LRFN5, SNX29, NDUFS6, STAT1, STXBP5L, FXYD1, MDH1, TXNDC5, COTL1, EGR3, RAB27A, GAS7, SCN3B, FBLL1, DHPS, NDUFB3, FUCA1, TIPE2, SNAP91, CYB5R3, CRYM, BCAP31, EHMT2, SUN2, VSTM2L, COX20, JOSD1, ZMAT4, SHARPIN, TLN1, KCNIP2, TPPP3, IPCEF1, MIGA2, L2HGDH, MAT2B, CXADR, ACP2, BMPR2, C1QB, KCNA1, WBP4, HSPH1, NDUFA11, LDHB, SHD, RUFY2, ABI2, SMYD2, MPP3, DTX3, APRT, NDUFA7, DPP7, SHMT1, TAGLN2, BDH1, CACNB4, YWHAH, CYB5D2, NUDT16L1, WASHC4, INPP5F, LAMP5, SLC39A12, KCNJ4, SOD1, CAMKV, TOMM34, EEA1, GRM3, SCN1A, CAP2, C1QBP, MAP2K1, CELF3, SETD7, NME2, CORO2A, PURB, NDUFS5, PGAM5, COQ6, LAP3, CPLX3, NAGA, CACNA2D3, ILK, YWHAE, JPH3, DCPH1, CAMK4, MBD2, SDF4, SLC39A10, SLC4A8, IFIT3, SLC9A1, FGF12, ZYX, PLPP6, VWA5A, DEPTOR, HADHA, PCDH19, DAGLB, ZMPSTE24, IFIT1, CTSS, VSNL1, TRIM25, CAPNS1, PLIN4, CRTC1, VAMP7, GDA, PCYOX1L, TMEM263, GRIA3, SRM, FAM185A, LRRC58, LARP1, CA11, NEGR1, BAG3, ARPC3, COQ5, ISG20L2, SGPL1, MAP6D1, RGS14, IRS1, GGCT, CYGB, SAT2, TSPAN9, SUB1, KCTD15, MYO1B, FGFR2, PYCARD, GPR107, CHRM3, LIG3, MORF4L1, SLC4A10, CD151, CAPG, NRCAM, C2CD4C, LPCAT2, DIRAS2, UBAC2, ATL3, MAP2K6, STMN1, ADAM23, AK5, GSG1L, RSU1, WASF1, GNAI1, WWP2, FCHO1, PLA2G15, PTK2, PPID, MAP7D1, MRPS17, NDUFB8, NOP58, GBP2, VMA22, PDE12, NCOR1, ASS1, ESYT1, SMPD4, PHACTR1, HADHB, MXRA7, FAIM2, CHP1, DENND10, MAVS, DCTN3, SMPD3, TTBK1, PNPT1, MAPK9, ARPP19, RTN1, LRIG1, GSTO1, ADCY8, S100A10, TRNT1, CD9, NAT10, RNF213, DNM2, ITPKA, SORBS3, PLCD4, TIMP2, ARPC1A, COMMD4, STX1A, NUMA1, CORO1A, NDUFA8, CLIC1, GRIA2, GPM6A, NTSR2, CLDN10, PCP4, MTFP1, NEFL, PRKCA, SNAP25, NDUFA10, DCC, CA14, ARHGAP33, MACROH2A2, CTSD, DHODH, PBXIP1, C4B, P4HB, DCLK1, GABRB3, DNAJA3, DCP2, GAN, HMGCS1, PLCB1, FADS2, ASPHD1, SLC25A42, ABCA2, CSPG5, GNL1, RNF126, CTSZ, SLC30A10, RAB3C, NPC2, STAM2, ANKRD63, PXN, KCND2, ATP1A1, CDK18, ARSA, SYNJ1, CDC42SE2, RASGRP2, STRBP, SLCO3A1, BRD7, GHITM, PGM5, EIF4E2, TFEB, NAP1L5, GATD3, CLTA, GBP4, APMAP, HM13, CORO6, SHISA7, MAP3K5, PPME1, CHCHD3, GNE, FLRT2, PTGDS, LMF2, ACVR1, SLC16A7, S1PR1, SHISA9, ARPC4, GFAP, MAP2K4, LMNA, FDPS, UBR3, TSPAN7, DCAF6, ERBIN, EPHA4, KRT222, ANO6, RYR2, SCG3, NRN1, GSTT1, FBXO45, DUSP14, CADM2, PSD3, ATP13A1, CDH9, SLITRK1, PDLIM4, NRSN1, ADCK5, PPP3R1, CCDC85A, MAN1B1, MYL6B, CHCHD2, SRSF4, RIMOC1, AKAP5, ABCF3, ADI1, NRGN, ETHE1, NAP1L1, CNKSR2, SRR, RYR1, CACNA1B, SERPINH1, CAMSAP2, CYFIP2, ANXA5, UQCC3, THEM6, TMEFF2, PCSK1N, BPHL, NARS2, SMS, NDUFS1, ARPC2, GPM6B, MAP2, GABRA3, BAIAP2, NDUFA13, PLP2, WDR75, KIRREL3, RHOC, COQ7, MTA3, C1QC, NDUFB10, PALM3, PHLDB1, NPDC1, SAMHD1, NOP2, YBX1, PRMT8, CACNA2D1, FBL, PHF14, MACROD2, MPV17L, MIMS2, RAB1A, DVL1, EPHA7, F13A1, STUM, AIFM3, STXBP6, JMY, STAU2, FLNA, TPD52L1, PTPN6, HSD17B8, ITGA3, B2M, REXO2, MVD, NTM, AP1S2, DES, TLCD4, SYT5, HAPLN2, NEK9, DGKZ, GOT1, S100A11, GLIPR2, SPATA2L, COQ3, PRRT2, NGEF, GABRA2, WASHC5, FAH, APOD, NEFM, SMYD5, SLC44A1, RILPL1, ATP2A2, PRUNE2, FECH, TTC9B, KCNB1, PCK2, CHGA, CERK, ACTN1, GNG13, UBLCP1, SNX32, ISG15, PCYT1A, PCID2, AUH, LDHA, DNAJB14, SYT1, PSME2, SCRN3, GAA, DTX3L, GANC, FABP7, RCAN2, PPP3CA, CALM2, PGM2L1, XPR1, NDUFC2, ARPC1B, VIM, PREPL, PPP3CB, PCYOX1, PSME1, UBXN2B, CTTNBP2NL, RGS9, GABARAP, OLA1, S100A6, FKBP5, PEX14, MSN, ATP2B1, ANXA6, XDH, CYLD, SDHAF2, NIF3L1, CTU2, PSMB10, SPECC1, CREG1, ISCA2, PLBD2, CD34, ZRANB2, KPNA4, KCTD16, NCAM2, BANF1, EIF3G, WNK3, RNMT, SHPK, HTRA1, GLS, SCN4B, GNS, IDI1, NFIB, SIRPA, H1-2, ALCAM, RBFOX1, HOMER1, EDIL3, CDK9, NOP56, LZTS3, FTL, CAMKK2, LGALS3BP, ABCA1, TLE5, DGKB, CD44, ISY1, XPO7, VARS1, SACM1L, ATP5MC2, DLG1, GNAL, PARP1, SLC13A5, GALC, CCDC90B, ATXN1, LUZP1, GRB10, PCMTD1, NPTN, COIL, CALB1, P2RY12, SRGAP3, COMTD1, CYRIB, ADGRB1, MYL4, ICAM5, WDR91, NDUFA2, SLC17A6, PIR, CRHBP, TARDBP, FKBP15, B3GLCT, ERAP1, CCDC136, SNCA, PPP2R5A, GTPBP10, CSNK1D, HMGB2, LPIN2, HSD17B11, CMPK2, LRPAP1, ABRACL, FLNC, EPHX1, PGK1, DNAJA1, NECTIN1, TBCB, ITSN2, EXTL2, FBXL17, HACE1, NDUFB7, NCKAP1, EHD2, RAD50, CNNM1, ATP2B2, RMND5A, JUP, GAMT, TBCE, SPEG, NIPA1, LAMP2, DNAJB6, OLFM2, HSPB1, DTD1, RPH3A, WASF2, LGI1, MESD, LGALS1, ABHD10, C1QA, DRD1, CACNA1E, SLC1A2, IRGM, LCP1, CDS1, SCN9A, GRWD1, VAT1, TINAGL1, TMEM63C, NOP16
Column: 41467_2024_45646_MOESM10_ESM.xlsx-Fig_7_a-ID

Genes (217): CSNK1D, ADGRB1, HACE1, CA11, TMEM263, STUM, WASHC4, CAMKK2, KPNA4, MTA3, JPH3, DCP2, VIM, KIRREL3, SORBS3, PCMTD1, GNAL, GRIA3, S100A10, RTN1, ATP2B2, TRIM25, PAK1, CALB1, GABRA2, MACROD2, L2HGDH, CD151, TAGLN2, SNAP25, SYT5, AP1S2, REXO2, CORO6, WASF1, PLCB1, ANO6, KCNJ4, SRSF4, NPTN, SLC39A12, ARPC1B, EXTL2, ZYX, PLIN4, ACVR1, GFAP, ITPR1, HMGCS1, PCP4, FKBP5, ICAM5, DCLK1, TPD52L1, GRIA2, NAT10, CAMKV, SHISA7, CDS1, CLIC1, S100A11, CNNM1, PCSK1N, NRN1, C4B, ABCA1, SCG3, ABRACL, RNMT, APOD, PPME1, GRM3, DPP7, LPIN2, PBXIP1, FBL, ZMPSTE24, NAP1L5, OLFM2, NPC2, DCC, PXN, CTSZ, NEFM, STMN1, SLCO3A1, GAS7, AIFM3, YWHAH, ABI2, PEX14, AKAP5, PPP3R1, CRYM, DGKZ, ASPHD1, LRRC58, VSNL1, BDH1, ARHGAP33, PRMT8, TTBK1, DGKB, CTSS, RNF126, EHMT2, HSD17B11, SYT1, VAT1, ILK, THEM6, GSG1L, LRFN5, CAP2, PALM3, TFEB, CHP1, TLN1, EPHX1, SLC44A1, RAB3C, RBFOX1, DRD1, SMYD5, FLNA, KCNB1, SETD7, EIF3G, CERK, CAMK4, CORO2A, RPH3A, EGR3, STXBP5L, CACNA1B, SLITRK1, ADCY8, TXNDC5, NDUFA7, SLC9A1, LMNA, HOMER1, PRRT2, C2CD4C, FAIM2, CACNB4, MAST3, COQ6, CRTC1, HSPB1, ARPP19, LCP1, MAPK9, LPP, S100A6, SPATA2L, PDLIM4, PRKCB, NRCAM, FLNC, ATP2B1, SHD, COQ5, SMPD4, COMMD4, MTFP1, MVD, CCDC136, CACNA1E, PCYOX1L, SAMHD1, RYR2, TSPAN7, STX1A, FABP7, SHISA9, ANXA5, YBX1, NGEF, TARDBP, ATXN1, PHACTR1, CADM2, RGS9, RAB27A, PSD3, TINAGL1, GPM6A, LAMP5, LZTS3, VSTM2L, LPCAT2, NRGN, CD44, RUFY2, CELF3, SUN2, SHMT1, ADAM23, FGF12, PPP3CA, B3GLCT, ATL3, SLC39A10, FECH, CYGB, LAMP2, NECTIN1, SCN4B, RCAN2, SMPD3, NLK, SCN3B, PGAM2, NDUFB7, CNKSR2, ADI1
Column: 41467_2024_45646_MOESM10_ESM.xlsx-Fig_7_a-gene_id

Genes (214): SLCO3A1, DCC, AKAP5, ABRACL, OLFM1, SNCA, KIRREL3, GAS7, RYR2, GGCT, ARPC4, GABRB3, SMS, LDHA, GOT1, TMEM263, EGR3, SHISA9, SLC4A10, KCTD16, ASPHD1, TSPAN7, NDUFS5, NTM, LAMP5, AK5, ATP2B1, LGI1, SLC1A2, NRGN, DIRAS2, STXBP6, PPID, DNAJB6, CCDC85A, XPO7, YWHAH, GRM3, STUM, GDA, NDUFA11, NDUFB10, MDH1, CLTA, SLITRK1, CCDC136, ADCY8, CORO2A, RPH3A, CYLD, ADGRB1, NEFM, SPATA2L, DRD1, RGS9, FDPS, DNAJA1, NDUFB8, PRKCA, PURB, SNAP25, NPTN, SNAP91, TPD52L1, GSG1L, DCLK1, FGF12, CORO1A, NRN1, SCN1A, RNMT, AIFM3, SHD, GABRA2, ATP2B2, RBFOX1, CNKSR2, OLA1, GPM6A, PAK1, CADM2, NCAM2, ADAM23, FAIM2, ARPP19, CAMK4, NDUFC2, SYT1, SLC39A12, NDUFA8, ATP2A2, CORO6, KCNB1, SCN3B, C2CD4C, GNL1, CALB1, RCAN2, PRRT2, PLXNA2, CAMKK2, DGKZ, GNAI1, VSNL1, NDUFB7, PRKCB, HOMER1, NCKAP1, PLCB1, CSPG5, PCMTD1, MVD, SLC4A8, SOD1, CAP2, PGM2L1, ARPC1A, CRYM, RAB3C, MAPK9, PSD3, NEGR1, SCN4B, MAP2, ATP1A1, CACNA1B, ARPC3, ITPR1, STX1A, MTFP1, LZTS3, TFEB, SRSF4, CAMKV, MACROD2, HSPH1, NDUFA13, NDUFA10, TBCB, OLFM2, APMAP, SLC16A7, MAP2K1, AP1S2, NDUFA2, YWHAE, SRGAP3, CACNA2D1, NDUFA7, NGEF, ALCAM, ARHGAP33, ICAM5, STXBP5L, PGAM2, SLC39A10, PPP3R1, RTN1, CHCHD2, DTD1, ARPC2, HMGCS1, NLK, SYNJ1, ATXN1, CA11, NAP1L1, SIRPA, GNAL, ACTN1, NDUFB3, LRFN5, PPP3CA, SMPD3, EPHA4, HACE1, JPH3, EXTL2, NRCAM, GLS, RAB1A, CDS1, MAST3, PRMT8, NECTIN1, ABI2, SUB1, FABP7, CACNA1E, NEFL, KCNJ4, PHACTR1, PCP4, NDUFS6, DLG1, MXRA7, DGKB, LDHB, STMN1, PPME1, CACNB4, WASF1, PPP3CB, GRIA2, NDUFS1, PGK1, SHISA7, GPM6B, SETD7, BAIAP2, GRIA3, CYFIP2, MAP2K4, MAT2B
Column: 41467_2024_45646_MOESM10_ESM.xlsx-Fig_7_b-ID

Genes (124): CA11, SCN3B, ITPR1, TFEB, GNAL, STMN1, EXTL2, STX1A, PGAM2, SMPD3, NGEF, SHD, DCC, ADCY8, KCNB1, SPATA2L, C2CD4C, PHACTR1, DCLK1, SCN4B, CACNB4, SNAP25, HMGCS1, ATP2B1, TSPAN7, RBFOX1, RAB3C, ADGRB1, GABRA2, DGKZ, KIRREL3, SYT1, PPP3R1, RNMT, RCAN2, LRFN5, CRYM, CORO6, PRMT8, DRD1, VSNL1, CNKSR2, CCDC136, NEFM, KCNJ4, OLFM2, YWHAH, SETD7, ARPP19, ABRACL, SRSF4, WASF1, ARHGAP33, FGF12, GSG1L, NPTN, ADAM23, GPM6A, SLITRK1, PCP4, ATXN1, MVD, DGKB, PPME1, JPH3, CAMK4, AP1S2, STUM, CADM2, PPP3CA, CDS1, FABP7, SLC39A12, NLK, SLC39A10, CACNA1E, ABI2, NRCAM, PAK1, ICAM5, HACE1, RYR2, CACNA1B, CAMKV, TMEM263, SHISA9, RGS9, GRIA3, NECTIN1, CAP2, LZTS3, GRIA2, PSD3, ATP2B2, TPD52L1, PRKCB, EGR3, PLCB1, CAMKK2, NRN1, SLCO3A1, ASPHD1, CALB1, NDUFB7, MTFP1, FAIM2, CORO2A, GRM3, AIFM3, SHISA7, MACROD2, PRRT2, STXBP5L, MAST3, NRGN, HOMER1, AKAP5, RPH3A, LAMP5, NDUFA7, PCMTD1, GAS7, RTN1, MAPK9
Column: 41467_2024_45646_MOESM10_ESM.xlsx-Fig_7_b-gene_id

Genes (157): FLNA, WASHC4, S100A10, CERK, EPHX1, P4HB, NME2, B2M, CRTC1, HSPB1, PXN, NPC2, SMYD5, CAPNS1, AUH, SORBS3, CHP1, LMNA, VAT1, PEX14, NUMA1, SYT5, SAMHD1, RSU1, CD9, L2HGDH, CSNK1D, HAPLN2, PARP1, HADHB, PSME2, ZMPSTE24, SACM1L, TTBK1, COQ5, XRCC5, LRRC58, REXO2, PTGDS, CD151, PREPL, ANO6, MAP7D1, CTSS, CELF3, HSD17B11, PLIN4, CCDC90B, LPIN2, MYL6B, ZYX, STAT1, CLIC1, PCSK1N, SLC44A1, TXNDC5, ABCA2, CHCHD3, SLC9A1, DAGLB, VIM, MAP6D1, ATL3, ADI1, PSME1, NIF3L1, LAMP2, ANXA5, TPPP3, LPCAT2, RAB27A, COTL1, MTA3, BAG3, C4B, CTSZ, DCP2, C1QC, S100A11, C1QBP, HMGB2, PIR, S100A6, ABCA1, RUFY2, YBX1, PGAM5, CTSD, VSTM2L, PCYOX1L, COQ6, PDLIM4, GAMT, TRIM25, LARP1, RNF126, FLNC, CAPG, SRM, HADHA, FKBP5, PCYOX1, NAT10, FDXR, PBXIP1, TARDBP, PALM3, BANF1, SHMT1, SCG3, DNM2, ILK, EEA1, TAGLN2, DCTN3, DNAJA3, CDK18, EHD2, ARPC1B, BDH1, PRUNE2, CYB5R3, B3GLCT, ABHD10, CNNM1, BCAP31, GLIPR2, EIF3G, DPP7, APRT, GSTO1, ASS1, EHMT2, CD44, LGALS3BP, TINAGL1, LGALS1, THEM6, FXYD1, NAP1L5, FBL, KPNA4, ANXA6, COMMD4, MSN, TLN1, LCP1, LPP, FECH, ESYT1, SUN2, CHGA, APOD, CYGB, GFAP, SMPD4, ACVR1
Column: 41467_2024_45646_MOESM10_ESM.xlsx-Fig_7_c-ID

Genes (93): ARPC1B, ANO6, NPC2, RNF126, ZYX, SMPD4, ADI1, CYGB, RUFY2, TAGLN2, B3GLCT, ANXA5, LPP, CD44, DPP7, CHP1, CRTC1, TLN1, VAT1, KPNA4, CERK, COQ5, RAB27A, TRIM25, CELF3, APOD, DCP2, CLIC1, BDH1, HSPB1, ZMPSTE24, EPHX1, PLIN4, TINAGL1, NAT10, LCP1, L2HGDH, EHMT2, PXN, SUN2, LAMP2, COMMD4, ACVR1, PDLIM4, TTBK1, LRRC58, COQ6, WASHC4, PCSK1N, SHMT1, SORBS3, ABCA1, FLNA, TXNDC5, C4B, CTSZ, CD151, LPIN2, PEX14, ATL3, CTSS, PALM3, S100A6, VIM, SLC44A1, TARDBP, VSTM2L, FBL, NAP1L5, S100A11, ILK, FKBP5, LPCAT2, LMNA, EIF3G, SLC9A1, SAMHD1, SMYD5, MTA3, CNNM1, YBX1, SYT5, SCG3, THEM6, GFAP, PBXIP1, REXO2, S100A10, CSNK1D, FLNC, HSD17B11, PCYOX1L, FECH
Column: 41467_2024_45646_MOESM10_ESM.xlsx-Fig_7_c-gene_id

Genes (565): ACTN1, LAMP1, GLS, DNAJA1, RPS9, STXBP5L, UQCRFS1, GSTP1, SCG3, ATP6V1D, PCYOX1, NDUFA9, LDHA, SIRPA, ALCAM, PRPS1, ASS1, GNAI1, PPP3R1, CYFIP2, HAPLN2, CALB1, YWHAE, CALU, SRM, PRUNE2, SLK, CDC37, VDAC2, ANKS1B, GNG7, PPT1, SRI, RYR2, RPL28, NCAM2, MSN, KPNA4, CEP170B, TUBB2B, CNP, PGAM2, CDKN1B, AK5, PTBP1, MYO1D, BANF1, CTSD, DGKB, NDUFS2, MARCKSL1, PSME2, P4HB, PARP1, PGK1, DPYSL3, RPS11, RPS3A, TMOD1, SYNGAP1, NPC2, INA, MADD, GSTZ1, SACM1L, SLC4A4, ASPA, GLOD4, VAT1, SYT1, LSAMP, ANXA6, NCEH1, FECH, MAP7D2, ATP2B1, RPS19, TANC2, SLC32A1, NDUFS3, VCPIP1, PGM2, NUMBL, APRT, NUMA1, DPP7, SYT2, RPL7A, NDUFA10, GNL1, PTBP2, RPS2, MYL12B, NPTN, PRKAG1, EIF3H, GDA, BDH1, PTMA, TECR, GOT1, C1QBP, ATP6V1C1, EPHA4, ADAM23, VAMP1, SLC7A14, DENR, NPTX1, LCP1, CMBL, AP2A1, ESYT1, ARPC5L, SLC1A2, SLC4A10, EEA1, GGCT, RUVBL2, PRRT2, LANCL2, AMPH, NEFM, ATP1A1, PPP3CB, HPCAL4, CYB5R3, NRCAM, COX5A, NME2, LGALS1, SOD1, RPS12, GRIA3, RPS5, BASP1, VDAC3, S100A1, UCHL5, PCYOX1L, CAMK2G, NDUFB11, NDUFS7, DBN1, NDUFV1, ABHD10, MCU, RAP2B, CAMKV, NCALD, NDUFB5, RPL17, RPL31, ALDH1A1, VSNL1, HSPH1, GGT7, SPRYD4, LGI1, PAK1, CAMK2A, CAMK2D, TAGLN2, SLC25A25, FDPS, PLIN3, RPL6, RPLP2, RPL11, IVD, CST3, BTBD8, NDUFB10, PRKCA, DNM1, MYO5A, MECP2, VCAN, MAT2B, CORO1A, ATP6V1A, DLG2, MAP1LC3B, PSD3, NDUFS5, SLC44A1, NDUFB9, CLASP1, CALR, CDIPT, EEF1A2, ACTR3, LPP, LMNA, ATP6V0D1, NIF3L1, DLG1, EFHD2, TSN, GRIN2B, S100A6, NDUFA8, ACTR1A, CADM2, STXBP1, GRM3, IST1, RPL34, NGEF, CLTC, C1QC, ERMN, NDUFA13, FKBP1A, CHL1, CA2, PTGDS, GOLGA7B, GDPD1, MAP2K4, PHYHIP, GFRA2, NDUFB3, RTN3, MAP2K1, OLA1, PHB2, HSP90AB1, RPS13, DNAJC5, ANXA2, ERC2, PGM2L1, GAD1, ADAM10, RPL24, ARPC3, BCAP31, PPP3CA, SNAP25, TWF2, SYNPO, NDUFC2, PGAM5, AUH, TNPO3, MYL6, DCTN2, THY1, LONP1, ACTN4, AGAP2, NDUFS6, DYNC1I2, CTNNA1, SAR1B, SH3BGRL, CSPG5, MDH1, LARP1, RANGAP1, TGM2, PDHX, PRKCE, GALK1, CALB2, CORO2B, COX7C, ARPC5, ATP6V0A1, GRIN1, C4B, RPL12, CAMKK2, PALM, NRBP1, ANXA7, PTPN23, RPS25, RAB3A, DLAT, NDUFS4, VAMP2, CDC50A, SMS, LMNB1, MARK2, BSN, S100A11, CHGA, NAP1L1, GPM6A, STIP1, ITPR1, NDUFS8, SLC17A7, GABARAPL2, AP2B1, MAPK10, MAP2, FDXR, BRK1, ARPC4, SLC30A9, PLP1, SIPA1L1, DNM3, SRSF4, APMAP, HADHB, ARPC2, AKR1A1, CYLD, KCTD16, VDAC1, NUCKS1, RPL29, BCAS1, RPH3A, IMMT, NDUFV2, RPL30, HMGB2, NDUFA5, PRKAR1B, ZYX, MGST3, RPL23A, CLTA, FUBP1, CLIC1, NDUFA7, PEX14, FBXO41, RTN1, GSTO1, PCSK1N, NDUFB8, GFAP, RPL10, PPIF, RPL22, TAGLN3, COX5B, RPL18A, SUB1, SRSF2, ALDH1B1, DLGAP1, HOMER1, PPID, FLOT2, RAB3C, GOT2, IQSEC2, GRIA2, DIRAS2, NEFL, ATP6V1F, NPTXR, PREPL, FABP7, XPO7, FLNA, EPHX1, RPL7, TPPP3, RPL21, ABHD11, RPS16, NDUFS1, PRNP, FTH1, PRKRA, ABRACL, ELAVL4, PSME1, KIF5C, TNC, SCG2, SYNGR1, PTPRN, SAMM50, OMG, RCN1, ARPC1A, WFS1, HAPLN4, PDHB, ARHGEF2, SULT4A1, MCTS1, PPA1, STMN2, NEFH, PURB, RPL14, CHCHD3, RPL23, PSIP1, SRGAP3, KLC1, ICAM5, ACTR3B, DNM2, CLDN11, PCNP, RHOG, CAPZA1, RPL27A, SLC39A10, ARL8A, ARPP19, OXR1, HPRT1, MBP, TPM4, BPNT1, CDK18, RPL10A, PPME1, VIM, STAT3, FKBP4, NTM, NIPSNAP1, FBL, HSPB1, SLC25A18, CAB39, CAMK4, SYNJ1, PTMS, ASAP1, RPL5, WASF1, SV2B, LDHB, AKAP5, YWHAH, RPS15, COTL1, SHANK3, COMT, CRABP1, OLFM1, DDAH2, HADHA, CACNA2D1, TTYH1, MOG, TMX4, ATP6V1H, SNCA, NBEA, ATP2A2, STMN1, RABGAP1, QDPR, STXBP6, NDUFAF4, NAPA, CAP2, STAT1, GM2A, GPM6B, DCTN3, CD82, GNA11, IQSEC3, NADK2, SYT12, CRYM, TBCB, DCLK1, DLG4, TJP1, TSNAX, SCN1A, FGF12, RSU1, PRKCB, ACYP1, TLN1, APOD, PDHA1, RAB1A, PON2, TARDBP, CDV3, TBCA, TPD52, GABRB3, JAM3, ECH1, NDUFA12, KCNMA1, RPL3, MTCH2, PAM, RPL13, CRYAB, MAP7D1, ATP2B2, CHCHD6, CPE, DPYSL5, CNKSR2, PLXNA2, PBXIP1, NEGR1, NDUFA2, MACROD1, WNK1, ENDOD1, ATP8A1, CLTB, UCHL1, MRAS, ANLN, ABI2, SORD, RAPGEF4, MYL6B, LRRC57, PITRM1, NRN1, BCLAF1, CHGB, NUCB1, TMX1, RDH11, KCNAB2, STX1A, NCKAP1, GMFB, HK1, NDRG1, RPL26, RBP1, GLTP, ACSS1, RPS27, TJP2, SLC6A1, SNAP91, CAPNS1, FLOT1, SUMO2, DNAJB6, IQGAP1, NDUFA11, ANXA5, BAIAP2, HNRNPC, CD9, HIBADH, FRMD4A, MFF, ACTN2, DNAJA3, C2CD4C, PLCB1, DNAJC11, GAS7
Column: 41467_2024_45646_MOESM10_ESM.xlsx-Fig_7_f-Gene

Genes (119): CCT3, HSPB1, AIP, HSPD1, CRYAB, PDIA3, HSPA1L, DNAJC9, DNAJC11, DNAJA3, DNAJA2, DNAJB4, PHB1, HSPA4, DNAJB5, DNAJC19, RUVBL2, HSPA12B, PFDN6, TXNDC5, DNAJB11, HSPA4L, SGTA, CHORDC1, FKBP8, CLPX, DNAJC3, SEC63, NUDC, HSPA9, RPAP3, STUB1, PTGES3, CLPB, PDIA4, BAG4, HSPA1B, P4HB, AHSA1, CANX, SACS, FKBP1B, HSP90AB1, FKBP3, TSC1, STIP1, DNAJC8, GRPEL1, PDIA6, TMX2, DNAJB2, CALR, BCS1L, PFDN1, SGTB, CCT7, TMX1, FKBP15, TOMM70, DNAJC6, TOMM34, TXNRD1, FKBP2, DNAJC16, PFDN5, DNAJB12, DNAJB14, VBP1, DNAJA4, PPP5C, DNAJB1, CCT5, HSPA5, DNAJC7, HSCB, CDC37L1, HSPBP1, SERPINH1, ST13, SUGT1, CCT4, TRAP1, HSPH1, HSP90AA1, FKBP4, TTC5, DNAJB6, GAK, PHB2, CCT2, PFDN2, DNAJA1, HSPA13, ERP44, CCT6A, CCT8, VCP, TMX3, TXNDC12, HSPA2, FKBP5, HSPA8, RUVBL1, HYOU1, ERO1A, DNAJC5, TTC1, HSPA12A, BAG6, BAG5, PPID, CDC37, HSP90B1, TCP1, PPIA, HSPE1, BAG1, PPIB, FKBP1A
Column: 41467_2024_45646_MOESM10_ESM.xlsx-Supp_fig_13_a-Protein

Genes (23): CDC37, CALCOCO1, DNAJB5, KCNAB2, WIPF3, SLC7A1, CIAPIN1, MAP7D1, STIP1, SARS1, VMA22, DHRS7B, AACS, HSPBP1, PHOSPHO1, TOMM34, DYNC1I2, CALR, TTBK1, CNPY3, RBM25, PHYHIP, HSP90AB1
Column: 41467_2024_45646_MOESM10_ESM.xlsx-Supp_fig_23-ID

Paper: PMC10876645
